Paper: PMC4778255
Gene lists read by software from the paper's tables and supplementary files (Rummagene). Names were converted to human gene symbols, whatever the organism studied; row order is not kept.

Column: v1.xml-Table_1-Gene_Symbol
Genes (29): ACTA2 ARHGDIA ATF4 CCL2 CCL5 CELA2B COL1A1 CTTN DAD1 DCHS1 DCN DES FLNA ID2 IGFBP6 ITGB1 JUN MYC MYL2 PCDHGB4 PPP3CA PTMA RBX1 RHOA RPL13A SMAD7 SPARC TGFB1 TPM1
